Paper: PMC11282827
Source: Rummagene, which extracts columns of genes from supplementary tables. Genes are given as human symbols even where the study used another organism, and not in the table's order.

Column: 40659_2024_524_MOESM3_ESM.xlsx-TABLE_S1B-Genes
Genes (311): ADPRHL1, ADRA2B, ALDOB, ALPK2, AMHR2, ANKLE1, AOAH, ARHGAP19, ARX, BHLHE22, BIRC5, BPIFB2, BUB1, BUB1B, C11orf87, C1QL3, C1QTNF12, C4A, CA7, CA9, CCNB3, CD247, CDC20, CDC6, CDCA3, CDCA7, CDH3, CDK1, CDK2, CDKN2C, CDKN3, CDT1, CENPE, CENPL, CENPO, CHEK1, CHL1, CHRDL1, CHRNA4, CHRNB4, CHTF8, CITED4, CKAP2, CKS1B, CPNE2, CRABP2, CRHR1, CRTAC1, CSPG4, DAZAP2, DBF4B, DCBLD1, DDR2, DEGS2, DGKG, DGUOK, DLGAP5, DLK1, DLX1, DLX2, DLX5, DLX6, DMAC2, DMRTA2, DOCK5, DTL, DUSP5, E2F1, E2F2, EEF1B2, EFNB1, EFNB2, EGR3, EIF5A, EMX1, ENPP2, EOMES, EPHA5, EPHX2, ERCC2, ERCC6L, ESM1, ESPL1, ESX1, EVPL, EXOSC6, EYA1, EYA2, EZR, F2RL1, F8, F8A3, FABP9, FANCE, FANCF, FGF18, FKBP10, FOSL2, FOXG1, FOXN4, FUS, FZD2, FZD5, FZD8, GALNT15, GANAB, GCNA, GCNT1, GDPGP1, GIMAP1-GIMAP5, GINS1, GNRH1, GPAT2, GPKOW, GSE1, GTSE1, H2AZ2, HAS3, HGF, HMGB2, HNF4A, HSPB9, HSPG2, HTR6, IFI6, INKA2, ISL1, ISLR2, ITGB3, KBTBD12, KCNG1, KCNG4, KCNH2, KCNS1, KCNV1, KIF11, KIF15, KIF18B, KIF23, KIF2C, KIF4B, KIFC1, KLF5, KNG1, KNSTRN, KPNA2, KRT18, LHCGR, LHX6, LIG1, LIX1, LRIG1, LRRC14, LRRC3C, LYPD6, LZTS1, MAP3K8, MATN4, MCM2, MCM3, MCM5, MDFI, MEF2C, MEIS2, METAP1D, METTL25B, MGAM, MGLL, MKI67, MKRN3, MN1, MOV10, MPPED1, MRPS21, MSRA, MT4, MYBL1, NAALAD2, NCAN, NCAPD2, NCOA1, NDUFB7, NEK2, NEUROD1, NEUROD2, NEUROD4, NEUROD6, NEUROG1, NICN1, NMRK2, NOS1AP, NRP2, NTSR1, NUF2, NUSAP1, OGG1, OTP, P2RY1, P3H4, PATL2, PAX4, PBK, PCDH1, PCDH8, PCLAF, PHETA1, PHF19, PIF1, PIP4P1, PLK1, PLP2, PLVAP, PLXNA2, POLD1, PPOX, PPP1R17, PPP2CA, PRC1, PRDM16, PRIM1, PRSS55, PSMB5, PTGER4, PTGS1, PTK2B, PTTG2, RACGAP1, RAD9A, RBM38, RBPJL, REC114, RGCC, RHNO1, RNPEP, RPRML, RPS29, RPUSD3, RRM2, RSPO4, RTN4RL2, S1PR2, SATB2, SCEL, SERTM2, SEZ6, SEZ6L, SH3RF3, SHCBP1, SHISA2, SHMT1, SIX6, SKA1, SKOR1, SLBP, SLC10A4, SLC17A8, SLC28A3, SMTNL1, SOCS3, SP8, SP9, SPAG5, SPNS3, SREBF1, SSTR5, STK31, STRA6, SUMO3, TACR3, TAGAP, TAP1, TAP2, TBXAS1, TCF7L1, TCP11, TESK1, TFAP2C, TIMELESS, TIMM10, TK1, TLCD3B, TMEM121, TMEM158, TMEM167B, TMEM272, TMEM278, TMEM61, TMEM8B, TMUB1, TNR, TOP2A, TP53, TPX2, TRAIP, UBE2U, UHRF1, UNC93A, UPK1B, UROC1, USP43, VKORC1, VPS28, WBP1, WDHD1, WDR76, WSCD2, XNDC1N, XPR1, ZBTB18, ZFPL1, ZNF703

Column: 40659_2024_524_MOESM4_ESM.xlsx-TABLE_S2A-Gene_Symbol
Genes (430): ABCB5, ADAM33, AGT, AGXT2, AHNAK2, AICDA, ALX1, ALX4, ANKLE1, ANLN, ANO6, ANXA8L1, AOC3, APLNR, APOA1, AQP4, AQP9, ARHGAP11B, ARHGAP19, ARHGAP28, ARHGEF39, ARID3B, ASB9, ASPA, ASPM, AURKB, BARD1, BCAS1, BIRC5, BLM, BORA, BRCA1, BUB1, BUB1B, C1QA, C1QB, C1QC, CA7, CA9, CARTPT, CAV1, CCBE1, CCDC33, CCL26, CCN4, CCNA2, CCNB1, CCNB3, CCNE2, CCNF, CD83, CDC20, CDC45, CDC6, CDC7, CDCA2, CDCA3, CDCA7, CDH1, CDH3, CDK1, CDK2, CDKN3, CDT1, CENPC, CENPE, CENPF, CENPH, CENPI, CENPL, CENPM, CENPO, CENPP, CENPT, CEP152, CEP55, CER1, CGAS, CHEK1, CHRNA10, CHTF8, CKAP2, CKS1B, CKS2, CLDN1, CLDN3, CLDN4, CLEC19A, CLMP, CLSPN, CLUL1, CNMD, CNN2, COCH, COL1A1, COL1A2, COL26A1, COL3A1, COL4A2, COL4A5, COL8A1, COLEC12, CPAP, CPED1, CPNE7, CPXM1, CRABP2, CRIP1, CRTAC1, CRYBG2, CSRP3, CXCL12, CYP26C1, CYP27C1, CYTL1, CYYR1, DCLK2, DCN, DCTD, DEFB4A, DEPDC1, DEPDC1B, DES, DLGAP5, DLX3, DMRT1, DNA2, DSC1, DSCC1, DSG4, DSP, DTL, DUT, DZIP1L, E2F1, E2F2, E2F8, ECT2, EMILIN1, EMP1, ENPP2, ERCC6L, ERI2, ERMN, ESPL1, ESRP2, ETV7, EVPL, EXO1, FABP9, FAM81B, FANCB, FANCD2, FANCE, FANCF, FANCI, FAP, FIGNL2, FLI1, FLT4, FNDC1, FOXC2, FOXE1, FOXM1, FOXN4, FOXP4, FRMD6, FSCN2, FST, FZD2, GALNT5, GAS1, GCNA, GCNT1, GDA, GEM, GFAP, GFI1B, GINS1, GLT8D2, GNRH1, GPR160, GREM1, GRHL2, GRIFIN, GRIN3B, GTSE1, HAPLN1, HAPLN4, HASPIN, HBE1, HBZ, HELLS, HES5, HLX, HMGA2, HMGB2, HMMR, HOATZ, HOXA3, HPGDS, HPSE2, HSPB9, ID1, IFI6, IGDCC3, IGF2BP1, IGF2BP3, IL17REL, INCENP, INSC, ITGA8, ITGB4, ITIH5, KCNK17, KERA, KIF11, KIF14, KIF15, KIF18A, KIF18B, KIF20A, KIF20B, KIF23, KIF2C, KIF4B, KNL1, KNSTRN, KNTC1, KPNA2, KRT18, KRT24, KRT7, KRT8, LAD1, LECT2, LIG1, LIN28A, LIN28B, LIX1, LOXL2, LPAR6, LRIT1, LRRC17, LRRC32, LUM, LYPD6, LYVE1, MACC1, MAD2L1BP, MAP3K8, MBP, MCM10, MCM2, MCM3, MCM5, MCPH1, MDFI, MELK, MEOX1, MIS12, MKI67, MKRN3, MLANA, MMRN1, MOV10, MSX2, MT4, MTBP, MX1, MYBL1, MYL1, MYL9, MYOCD, MYOF, NAALAD2, NASP, NCAPD2, NCAPD3, NCAPG, NCAPG2, NCAPH, NDC80, NDE1, NEIL3, NEK2, NID1, NID2, NIPAL2, NOTO, NPM3, NPR2, NPVF, NRGN, NT5C1B, NUF2, NUSAP1, OAF, OGN, OLIG3, OMG, P2RY2, P3H2, PARPBP, PBK, PDE6B, PDE6H, PGR, PHF19, PIEZO1, PIF1, PKD2L1, PKP1, PLEKHS1, PLK1, PLK4, PLP1, PLVAP, PMEL, PNP, POLD1, POLE, POLN, PPAT, PRC1, PRCP, PROM2, PRR11, PRRT1B, PRRX1, PRRX2, PRTG, PTTG2, PTX3, RAB38, RACGAP1, RAD51, RBBP8NL, RBP3, RBPJL, RHNO1, RLN3, RRM2, RUMY1, RXFP1, S100A14, S100A16, SACK1D, SALL4, SCARA3, SCEL, SELENBP1, SFN, SFRP2, SGO1, SH2D1B, SH2D5, SHCBP1, SIX1, SIX2, SKA3, SLBP, SLC12A1, SLC13A5, SLC22A3, SLC2A12, SLC38A11, SLC6A11, SLC6A7, SMC2, SMC4, SMCO4, SNAI1, SOX10, SP7, SPAG5, SPC25, SPP1, STMND1, SULT1C3, SYNPO, SYT2, TACC3, TCF7L1, TCP11, TERF1, TFAP2C, THBS4, TIMELESS, TINAGL1, TK1, TLR7, TMEM119, TMEM200B, TMEM45B, TMEM61, TMPRSS2, TMPRSS9, TNFAIP6, TNFSF13B, TNNC2, TOP2A, TPX2, TRAIP, TRAT1, TRIM29, TRIM71, TRIP13, TSGA10, TSPAN2, TTK, TWIST1, TYR, UBE2U, UGT8, UHRF1, UPK1B, UPK3BL1, USP44, VASN, VEGFD, VGLL1, VWDE, WDHD1, WFDC1, WNT4, WNT9B, XG, ZNF488, ZNF750

Column: 40659_2024_524_MOESM5_ESM.xlsx-MSX2-sequence_name
Genes (111): ACOX3, ACSF3, AKAP6, AMY1A, ANKS4B, ARFGEF1, ARHGAP21, ARHGEF33, ARRDC5, ASB12, ASB15, BCAS1, BCDIN3D, BDKRB1, C5AR1, CALHM4, CELA2A, CHST6, CLCA1, CLDN14, CLDN22, CPB2, CRBN, CYFIP1, CYP26A1, DMAC2, DNAH5, DTNB, DUSP6, EEFSEC, EHBP1L1, ELMO1, ENPP6, EPHA8, EPYC, ERG, ESRP2, FABP6, FBXO47, FGF10, FGFBP1, FOXG1, GDPD4, GGCT, GHRH, GPR52, GRK7, GRXCR2, HHIPL2, HMX3, HOMER2, HOXB8, ITIH5, ITPRID1, KAT6B, KIF11, KIZ, KLF6, MAML1, MAP10, MAP3K14, MDFIC, MORC1, MRPS33, MYCT1, MYF5, NEIL2, NEU3, NGEF, NPBWR2, NPY1R, NRDC, OLAH, OXSM, PAX3, PDP2, PGBD5, PHYKPL, POU1F1, POU6F2, PPARA, PROX1, PRPH2, RASD2, RGSL1, RHO, RUNX2, SCARA5, SCYL3, SDHAF1, SHH, SIM1, SKA1, SLC25A1, SLC5A11, SLIT3, SNTN, SPOPL, ST6GALNAC1, STK17B, SYNPO2, TENT5C, TSSK3, TUBAL3, UBP1, UBXN10, USHBP1, WDFY4, YIPF7, ZFYVE9, ZNF207

Column: 40659_2024_524_MOESM5_ESM.xlsx-PRRX1-sequence_name
Genes (69): ABCA12, ACOX3, AKTIP, ALB, ALKAL2, ANKS4B, ARHGEF33, ASB12, ASB15, ASB18, ATP5MK, CA7, CALHM4, CCDC93, CHST6, CLDN14, CLRN2, CTAGE1, CUZD1, CYTH3, DUSP6, EEFSEC, EHBP1L1, ELMO1, EPHA8, EPYC, ERG, FGA, FGFR2, GDPD4, GRK7, HMX3, INSL5, ITIH5, ITPRID1, KIZ, LECT2, LPAR3, LRRC14B, MAK16, MAML1, MAP3K14, NFASC, NGEF, PAX3, PDCD11, PHYKPL, POU1F1, PPARA, RASD2, RGS3, RGS8, RPH3AL, RSPH10B, SCN3A, SIM1, SLC14A2, SLC28A3, SLC34A2, SLC6A14, SPIC, STARD3NL, TENT5C, TGFB1, TMIE, TPPP, WDFY4, YIPF7, ZFYVE9

Column: 40659_2024_524_MOESM5_ESM.xlsx-MSX1-sequence_name
Genes (113): ACOX3, ADTRP, AIG1, ANKS4B, ARFGEF1, ARHGAP21, ARHGEF33, ASB12, ASB15, BCDIN3D, C20orf173, C5AR1, C7, CACNA2D3, CACNA2D4, CALHM4, CDH5, CHST6, CLDN14, CLMP, CPB2, CXCR5, CYFIP1, DMAC2, DTNB, DUSP6, EEFSEC, EFCAB12, EHBP1L1, ELMO1, EPHA8, EPYC, ERG, FABP6, FBXO47, FGF10, FGFBP1, GDPD4, GGCT, GHRHR, GPR52, GPX7, GRK7, GRXCR2, GZMK, HMX3, HOXB8, HRH3, ITIH5, ITPRID1, KAT6B, KIF11, KIZ, LRRC7, MAML1, MAP10, MAP3K14, MDFIC, METTL22, MLC1, MORC1, MSMB, MYF5, NEIL2, NGEF, NKD1, NPBWR2, NRDC, OXSM, PALM2AKAP2, PAX3, PCDH18, PGBD5, PGM5, PHYKPL, POU1F1, POU6F2, PPARA, PRKAR2B, PROX1, PRPH2, RASD2, RASGEF1B, RGS3, RGSL1, RHO, SCARA5, SCYL3, SDHAF1, SHH, SIM1, SLC25A1, SLC45A2, SLC5A11, SLCO1B3, SNTN, SPON1, SPOPL, STK17B, SYNPO2, TAS2R40, TENT5C, TMEM9B, TSPEAR, TUBAL3, UBP1, UBXN10, USHBP1, WDFY4, WSCD1, YIPF7, ZFYVE9, ZNF207

Column: 40659_2024_524_MOESM5_ESM.xlsx-EN2-sequence_name
Genes (71): ACSF3, ANKDD1A, ANKS4B, ARHGAP21, ASB15, BCDIN3D, BTBD8, C5AR1, CACNA2D3, CCNB1, CD101, CHST6, CLDN14, CLDN22, CYP26A1, DTNB, EEFSEC, EFCAB12, EHBP1L1, ELMO1, ENPP6, EPHA8, ERG, FABP6, FBXO47, FOXG1, GALNT6, GGCT, GRK7, HOMER2, HOXB8, ITIH5, KIZ, LRRC7, MAML1, MAP10, MAP3K14, METTL22, MORC1, MYC, MYF5, NEIL2, NGEF, OLAH, PDP2, PGBD5, PGM5, PHYKPL, POU6F2, PROX1, PTGR1, RASD2, RGSL1, RHO, RIOX2, RSPH10B, SCARA5, SCN4B, SDHAF1, SIM1, SLC26A7, STARD3NL, TDRD1, TENT5C, TGFB1, TMEM234, TMEM9B, TSPAN19, TUBAL3, USHBP1, YIPF7

Column: 40659_2024_524_MOESM5_ESM.xlsx-SOX14-sequence_name
Genes (138): ACCSL, AKNA, ALDH3A2, ALDH8A1, ANXA8L1, ARID1B, ASB12, ASF1A, AXDND1, BCL2L11, BOC, BROX, BST1, C21orf91, CALHM5, CAMSAP2, CBY2, CCDC178, CD7, CDC42EP4, CEL, CIT, CITED2, CLN8, CMBL, COL15A1, COP1, CPSF6, CWC15, DCX, DNAJC12, DOCK4, DUS4L, DYNLT2B, DYRK3, EHBP1, EYA1, F9, FAM107A, FGD6, FGF8, FGFR1, FIGNL2, FMR1NB, FSBP, GALE, GLIPR1, GPR26, HAAO, HAS3, HEXA, HMGB3, HOXA7, HOXC10, HSD17B1, ILF2, INPP5K, IPO5, JMY, KALRN, KAT8, KCNK2, KDM5B, KIF3A, KIF6, KNL1, LAT2, LATS2, LIMD2, LRFN2, LZTS3, MBL2, MGST2, MINAR2, MNT, MRPL51, MTMR4, MUSTN1, MYC, NDUFB7, NEK11, NEUROD2, NPR3, OGN, OR8D4, OTOGL, PCBP4, PCYT1A, PDE5A, PDE7A, PDIA5, PELI2, PIEZO2, PIK3C2B, PKIB, PLAGL2, PLB1, PLG, PLPP5, PLPP7, PNPLA8, PNRC2, PPP1R7, PPP2R3B, PRRG1, PTMA, PTPRB, RAB9A, RASA1, RASSF9, RCC2, RCSD1, RNASEL, RTN4, SEMA3E, SETDB2, SKIDA1, SLC26A3, SLC2A11, SMARCB1, SNRPD1, SPRED1, SREK1IP1, STK17B, TCF3, TGM6, TIA1, TMPO, TRIM55, UBXN10, USP42, VWF, WDPCP, WNK2, ZBED4, ZC3H10, ZFAND1, ZFHX4

Column: 40659_2024_524_MOESM5_ESM.xlsx-NR4A2-sequence_name
Genes (341): ABHD10, ABHD18, ABLIM3, ACAT1, ADCK2, ADGRL2, AFTPH, AGA, AIG1, AIP, AK1, AKAP11, ARAP2, ARHGEF37, ARL9, ASAP3, ATAD1, ATP13A5, ATP2B2, ATP5F1C, ATP5MC3, ATP5MJ, ATP5PO, ATRNL1, B3GALT6, B3GNT4, BBOX1, BFAR, BMP8A, BRCA1, BRS3, BTBD19, C10orf71, C1QBP, C1QTNF5, CALHM6, CASP14, CATIP, CBY2, CCDC27, CCDC82, CCDC9B, CCNA1, CCNJL, CCR9, CD86, CDC73, CDK2, CERK, CHCHD2, CHCHD4, CHMP4B, CHRAC1, CHST1, CIAPIN1, CIMIP6, CKMT2, CLCN3, CLRN2, CMTM7, COL8A1, COMMD2, COPS7B, COQ10A, COQ6, CORO6, COX6C, COX7A2L, CRADD, CRCP, CRTAM, CSNK1D, CYB561, CYP46A1, DARS2, DAZL, DCDC2B, DCTN3, DCUN1D1, DDX24, DENND6A, DGUOK, DHX32, DLAT, DMRTB1, DPM2, DPY19L1, DTNA, DUSP15, EBF2, ECRG4, EEF1D, ELAVL4, ENAH, ENPP2, EPG5, EPHA8, EPHX2, EPS8, ESPNL, ETV1, EVX1, FBXO33, FEV, FH, FLI1, FMOD, FMR1NB, FNDC7, FREY1, FSIP1, FST, GAL3ST4, GGA1, GIN1, GJA8, GMNN, GNPDA2, GOLGA3, GOT1, GPS1, GRAMD2A, GRK3, GRM8, GRXCR1, GTF2H5, GTF3A, GTF3C3, GTPBP4, H2AJ, HBE1, HCCS, HDAC11, HEPHL1, HIBADH, HIGD1C, HOXB1, HRAS, HSD11B1L, HSD3B7, HSPA2, IDH2, IDH3A, IGLL1, IMPG2, INPP4B, ITPRIP, KCNG1, KLKB1, KREMEN1, LAMP5, LCP2, LHFPL5, LIMS2, LMAN2L, LRIT1, LSM14B, LYPD6, MAP10, MAP3K19, MAP3K4, MAP3K7CL, MBD4, MDGA2, MDH1, MEAK7, MFAP3L, MIF, MINAR1, MKNK1, MLH1, MLIP, MLKL, MLLT10, MOCS3, MPC1L, MRC2, MRPL15, MRPL20, MRPL33, MRPL55, MXRA8, MYADML2, MYO19, MYO1G, NDUFA1, NDUFA10, NDUFB5, NEMP1, NIT1, NMB, NOL12, NR5A1, NRAP, NT5C1A, NUDT5, NUMB, NUTF2, NYX, OGDHL, OGFR, OPTN, OSBPL11, OSGIN1, OSR1, PACC1, PAIP2B, PDCD2L, PDIA5, PDPR, PDSS1, PDYN, PELI2, PGLS, PHLPP2, PICALM, PLB1, PLCB2, PLCL1, PMEPA1, PMFBP1, PNPLA7, POGLUT1, POLD2, POLD3, POLH, POMT1, PPIB, PPIP5K2, PRDM2, PRKAG3, PRMT3, PROX2, PRR15L, PRXL2A, PTAR1, PTK6, PTPN13, PTPN7, QRFP, RAB28, RAB33A, RAB3IL1, RAC2, RAD51AP2, RAP1GAP, RAPSN, RASA3, RBM18, RBM7, RECK, RGS13, RGSL1, RIPK4, RIPPLY2, RNF180, RNF19A, RTF2, SBK2, SCARA5, SCO2, SDC3, SELENOT, SH2B3, SHMT1, SIL1, SIRPA, SKI, SKIL, SLC10A1, SLC15A4, SLC16A8, SLC19A2, SLC1A2, SLC24A1, SLC25A13, SLC25A6, SLC2A5, SLC30A8, SLC35B1, SLC38A8, SLC46A3, SLC6A13, SMCR8, SMTNL1, SNUPN, SPINK4, SPINT1, SPP2, ST18, STRA6, SUGP1, TAOK1, THBS1, TIMM17B, TKTL1, TLCD2, TMC5, TMED2, TMEM129, TMEM132B, TMEM244, TMEM39A, TMEM39B, TMEM41B, TMEM63C, TMEM72, TMPRSS7, TMX1, TOPORS, TOR1AIP1, TPD52, TRAPPC4, TRIM50, TRIM58, TRMT61A, TSPAN14, TTC6, TTPAL, TXNDC9, UCN, UFM1, UHRF2, UQCC5, UQCR10, UQCRC1, UQCRQ, USH1G, UTP15, UTP23, UTP6, VCP, VPS51, VWA2, WDSUB1, YJU2B, ZFP92, ZFYVE27, ZNF185, ZNF407, ZNF513

Column: 40659_2024_524_MOESM5_ESM.xlsx-TAL1-sequence_name
Genes (345): AAR2, ABHD17C, ABTB1, ACCSL, ACVR1C, ACYP1, ADAMTS13, ADAMTS19, ADPRH, AIDA, AK6, AKAP11, ALDH1A1, ANAPC5, ANKRD1, ANKRD33B, ANKRD61, ANO3, AOC3, APAF1, AQP10, ARAP2, ARHGAP8, ARL11, ARL6IP1, ARRDC1, ASAP1, ATP12A, ATP13A1, BEST3, BRDT, C1QTNF2, C1orf94, C9orf78, CACNA1E, CACNA1G, CACNB1, CALHM3, CALHM5, CAMK2D, CAP2, CAPG, CAPN3, CBX7, CCDC166, CCDC34, CCDC57, CCDC66, CD4, CD40, CDC42BPB, CDCA2, CDCP2, CDK15, CDK3, CDK7, CDKN1A, CEBPB, CELA3B, CENATAC, CETN2, CFAP107, CFAP43, CFAP57, CFAP58, CHEK2, CILP2, CIMIP4, CIMIP5, CLDN34, CLDN5, CLP1, CLXN, CMTM7, COG1, COL28A1, COLEC10, COMMD2, COPS8, CPEB2, CPNE2, CPSF3, CRYBB3, CRYGS, CTHRC1, CYP3A4, CYTH4, CYTIP, DDX41, DEF6, DHX57, DHX8, DIP2B, DLGAP3, DMP1, DOK1, DPYS, DSG4, DTHD1, ELMO3, EPS8L2, ERICH3, FAAH, FABP2, FAM124B, FAM13A, FAM187A, FAM222B, FAT1, FBXO43, FGF9, FIGN, FRRS1, FUBP1, GARIN2, GCNT2, GDA, GET4, GFRA3, GHSR, GJA9, GJC2, GLUD2, GMPPB, GNG11, GP5, GPATCH2, GPM6A, GPR20, GRIN2C, GSG1L, GSTO2, GTF2H3, GTF3C1, GUCY1A1, GYPC, GZMA, HAAO, HACD4, HBZ, HEPHL1, HIVEP3, HMGA1, HNF4A, HTR1A, IL13RA1, IL13RA2, IL17A, IL7R, INPP4B, ITFG2, ITIH5, JADE3, KATNIP, KCNA4, KCNJ3, KCNRG, KLHL34, KLHL35, LGALS3, LHFPL3, LHFPL4, LIF, LIX1, LRIT3, LRRC56, LRRIQ4, LZTFL1, MAML1, MAP6, MAPK13, MARVELD1, MB, MBLAC2, MBOAT4, MEAK7, MED12L, MED14, MED6, MEF2C, METTL25, MFAP3L, MICALL2, MIPEP, MMAA, MMP23B, MOB3C, MPPED2, MRPL37, MTX2, MYCBP2, MYCL, MYO3B, MYOF, NANOG, NDUFS2, NEB, NEK5, NFIA, NGF, NKX2-2, NKX6-3, NMNAT2, NPBWR2, NPM3, NPR1, NPSR1, NR2F6, NRAS, NTAQ1, NTS, NUDCD1, NUP42, OR4S2, ORC3, OSGIN1, OTUD7A, P2RX7, P2RY13, PAICS, PCDH12, PDCD2L, PELO, PFDN5, PHYKPL, PI15, PLA2G2A, PLCB4, PLCD1, PLS1, PLXNA4, PNLIPRP3, PNP, PPP1R8, PPP2CA, PREPL, PRKCH, PRSS2, PRSS55, PSMA6, PSMD9, PTH, PYGL, RAB39B, RASL12, RD3L, REN, REP15, RGS5, RGS7, RHCE, RIIAD1, RIPOR1, RNF7, RPAP3, RPL27A, RPS24, RSPH10B, RXFP2, SACM1L, SAT1, SCAMP1, SELENOI, SFTPA1, SH2B3, SH2D6, SHC3, SHISA3, SHLD2, SLC2A5, SLC36A1, SLC4A4, SLC8A2, SLC9A7, SLCO1C1, SMIM5, SPATA13, SPATA46, SPTLC3, ST14, STAG1, STARD4, STC1, STEEP1, STOX1, SWAP70, SYNPO2, SYS1, TACC1, TADA2B, TAF9, TARP, TAS1R1, TBPL2, TC2N, TCEA1, TCEA2, TCHP, TERB2, TFB2M, TGS1, TIMD4, TM4SF19, TMCO6, TMEM154, TMEM165, TMEM184A, TMEM200B, TMEM234, TMEM268, TMEM35B, TMPRSS7, TNFRSF9, TNFSF11, TOP1, TPPP2, TRABD2B, TRAPPC4, TRIB1, TRIM58, TSKU, TSNAX, TTLL2, TTLL8, TUBAL3, TUBB6, TXNDC16, UROC1, USP47, UTP18, UTP23, VDAC2, VTA1, WDPCP, WDR20, WDR91, WIPI2, XCR1, XPO5, YBX3, YWHAG, ZBTB18, ZBTB37, ZNF366, ZNFX1

Column: 40659_2024_524_MOESM5_ESM.xlsx-ESRRBMM-sequence_name
Genes (643): AARS1, ABCA12, ABHD18, ABLIM3, ABTB1, ACAT1, ACCS, ACER3, ACMSD, ACOT7, ACOX2, ACSF2, ACSL1, ACTR8, ACYP2, ADA, ADAMTS7, ADAP2, ADCK2, ADSS2, AGBL2, AIG1, AIP, AIRE, AK1, AK3, AKTIP, ALDH1A3, ALG5, ALOX5AP, ALPG, AMDHD2, ANKDD1B, APBB1IP, APOO, APOOL, AQP2, ARID5B, ARL3, ARL6IP5, ARL9, ASB13, ASB5, ASPG, ASPH, ASPSCR1, ATF4, ATP13A4, ATP2B2, ATP5F1B, ATP5F1C, ATP5F1D, ATP5IF1, ATP5MC1, ATP5MC3, ATP5MF, ATP5MJ, ATP5PD, ATP5PF, ATP5PO, ATP6V1G3, ATPAF1, ATRNL1, B3GALT6, BEST3, BFSP2, BMP10, BMP3, BORCS8, BRAT1, BRCA1, BRS3, BUD13, C10orf71, C1GALT1, C1QBP, C2CD4A, C8B, CA10, CA2, CA6, CAMK2N2, CAND2, CARD19, CARNMT1, CATIP, CAVIN3, CBY2, CCDC170, CCDC18, CCR9, CCT4, CCT5, CCT6A, CD244, CD79B, CD86, CDC20B, CDC42BPA, CDC7, CDCA7L, CDK2, CDKL1, CEBPZ, CEP162, CFAP418, CFLAR, CHAC2, CHCHD2, CHCHD6, CHD2, CHMP4B, CHRNA3, CHRNA9, CIAPIN1, CKAP2L, CKMT2, CLEC5A, CLIC3, CLNK, CMTM7, CNEP1R1, CNN3, COL3A1, COL9A1, COMMD1, COMMD9, COPS3, COQ6, COQ9, COX16, COX5A, COX7A2, COX7A2L, CPXM1, CPXM2, CRCP, CRELD1, CRYBB1, CS, CUL9, CWC27, CYP1B1, CYSTM1, DARS2, DCDC2B, DCTN3, DDX4, DENND6A, DESI1, DGKH, DGUOK, DIAPH3, DIS3, DLEC1, DLST, DMTN, DNAH8, DNAJB12, DNAJC2, DPH5, DPY19L1, DROSHA, DUSP15, EBF2, EFTUD2, EIF2D, EIF4G2, ENPP2, ENTPD2, ENTPD5, EPB41L4A, EPG5, EPHX2, EPM2A, ESR1, EVX1, F13A1, F2, FABP2, FAH, FAHD1, FASTKD4, FBP1, FER1L6, FERMT2, FEV, FH, FHIP1B, FLAD1, FMR1NB, FNDC7, FSCN1, FUNDC1, FYTTD1, FZD5, G3BP2, GABARAPL1, GADD45G, GAL3ST1, GALNT6, GARIN2, GCDH, GDNF, GEMIN6, GFM1, GIN1, GJA8, GLP2R, GLT8D1, GLUL, GMPPB, GMPS, GNAT1, GNG10, GOLGA3, GOT1, GPN3, GPR157, GPR161, GRAMD2A, GRID1, GRM8, GRXCR1, GTF2A1L, GTF3C3, GUCY2C, H2AJ, H2BC17, HAT1, HBA1, HBE1, HCCS, HCLS1, HCN1, HECA, HES5, HFM1, HIBADH, HIGD1C, HINT3, HMGCL, HNF1B, HOXB1, HOXB13, HPDL, HSP90AA1, HSPA12A, HSPB1, HTR1A, HTR5A, IDH2, IDH3A, IGDCC4, IGF2BP3, IL10, IL12B, IL13, IL15RA, IPO8, ITM2B, JAK3, JMJD8, KANK4, KCNA10, KCNK5, KCNN1, KGD4, KICS2, KIF11, KIF12, KIF13A, KIFC2, KLHDC2, KLHDC7A, KLHL33, KLKB1, KNTC1, LAMB3, LAPTM4B, LBX2, LEUTX, LHFPL5, LHX6, LIMS2, LONP2, LOXHD1, LRIT1, LRP3, LRRC59, LTN1, MAGT1, MAP3K4, MAP7D2, MAPK8, MARCHF6, MARVELD3, MBOAT4, MBTPS2, MCRS1, MCU, MDGA2, MDH1, MEAK7, MEIOSIN, MESP2, MFAP3L, MFAP5, MFN2, MICALL2, MICOS13, MIEF2, MIF, MIMS1, MKNK1, MLH1, MLIP, MLLT10, MMP10, MMP23B, MPC1L, MPP4, MRPL15, MRPL33, MRPL35, MRPL40, MRPL43, MRPL53, MRPS14, MSH6, MSL3, MSLN, MT3, MTPN, MUC16, MXD3, MYBL2, MYL4, MYO19, MYO1G, MYOC, MYOCD, NAA20, NABP1, NBEAL2, NDRG4, NDUFA1, NDUFA10, NDUFA11, NDUFA12, NDUFA13, NDUFA6, NDUFA9, NDUFB1, NDUFB5, NDUFS1, NDUFS3, NDUFS8, NEK2, NEMP1, NEUROD2, NFIA, NID1, NIT1, NKX6-3, NMB, NNT, NPTX2, NR5A1, NR5A2, NRAP, NRIP2, NTHL1, NTS, NUP160, NUP210, NUP210L, NUTF2, NYX, OASL, OGDH, OGFR, OLIG3, OPA1, OPTN, OR8D4, ORAI3, ORC3, OSTC, OTC, OTUD4, PADI3, PARD3, PCBP3, PCSK9, PCYT1B, PDE11A, PDPR, PDSS1, PELI2, PFKL, PGA3, PGK2, PGM2L1, PHB1, PI3, PIGK, PIK3AP1, PIRT, PITPNA, PLA2G3, PLA2G6, PLCB2, PLCL1, PLET1, PLPBP, PLPPR4, PMEPA1, PNPLA7, POLB, POLR3F, PPIB, PPIC, PPIP5K2, PPP1R12A, PPP1R2, PRAP1, PRDM2, PRKACB, PRMT3, PRMT9, PROCR, PROX2, PRRT3, PRRX2, PRXL2A, PSPH, PTAR1, PTGDS, PTGFRN, PTGR2, PTK6, PTMA, PTMS, PTPN7, PURG, PUS3, QRFP, QRSL1, QTRT2, RAB28, RAB33A, RAB3IL1, RAC2, RAD51AP2, RAP1GAP, RARS2, RASA4B, RASGEF1A, RBM7, RBSN, RECK, REEP1, RELL2, REXO5, RFWD3, RGS11, RGS14, RGS2, RGSL1, RHCE, RHOD, RIMS3, RIPK4, RNF122, RNF180, RNF19A, RPS6KC1, RTN4RL1, SAMD10, SBK2, SCAMP1, SCARA5, SCARB1, SCML4, SCN9A, SCNN1A, SCRIB, SCX, SDC3, SDCBP2, SDHD, SELENOH, SELENON, SELENOT, SELENOW, SENP8, SEPTIN9, SETD6, SFRP5, SFTPA2, SGCA, SH2B1, SH2B3, SHANK3, SHISA6, SHMT1, SIK1, SIK2, SIRPA, SLC1A2, SLC24A1, SLC25A12, SLC25A13, SLC25A20, SLC25A3, SLC25A5, SLC25A6, SLC26A5, SLC35B1, SLC46A3, SLC5A5, SLC68A1, SLC6A4, SLC6A6, SLC8A1, SLCO2A1, SMTNL1, SMYD3, SNAP23, SNAP25, SNAPC5, SNUPN, SOWAHB, SOX30, SP9, SPATA13, SPCS2, SPINK4, SPIRE2, SPP2, SPTB, SPTSSB, SSBP4, SSC4D, STAP1, STMN3, STON1, SUMO3, SYBU, SYNJ2BP, SYT13, TAOK1, TAT, TBC1D31, TBX20, TET2, TF, THBS1, THEMIS2, THRSP, TIGAR, TIMM17B, TIMM23B, TJAP1, TLCD2, TLDC2, TMC5, TMCC1, TMED2, TMED5, TMEM129, TMEM131L, TMEM154, TMEM208, TMEM240, TMEM244, TMEM39A, TMEM39B, TMEM41B, TMEM52B, TMEM63C, TMEM72, TMPRSS12, TMPRSS13, TMPRSS7, TNNT2, TOR1AIP1, TOR2A, TPD52, TPI1, TRAPPC8, TRIM42, TRIM50, TRIM66, TRIOBP, TRMT10B, TRPM6, TSC22D1, TSPAN1, TTPAL, TTR, TUBB6, TUBGCP2, TXNRD1, UBE2M, UBQLN4, UFM1, ULK3, UNKL, UPF3B, UQCC5, UQCR10, UQCRB, UQCRC1, UQCRQ, USH1G, USHBP1, USP34, VAPB, VAX1, VIL1, VMA12, VPS33A, VPS51, WDFY4, WDR53, WDSUB1, WEE2, WNT16, WNT7A, XRCC5, YDJC, YIF1B, ZAR1, ZFYVE27, ZMYND11, ZNF326, ZNF385A, ZNF385D, ZP4, ZRANB2, ZSWIM7

Column: 40659_2024_524_MOESM6_ESM.xlsx-Table_S4A-partnerRNA_gene
Genes (80): ADCYAP1R1, ARFIP1, ARMC8, BAK1, C1D, CBFA2T3, CENPH, CLTA, COL4A2, CRISPLD1, DCT, EFCAB14, EPHA5, FGF13, FGF9, FGFR2, FKBP1A, FOXD1, FUBP3, FUT9, GATA3, GLRX3, GPBP1L1, GPER1, GPHN, GPR158, H2AZ1, HDX, HMGB2, HMGN3, HOXD13, IGF2R, ISCA1, KCNN2, LHX2, LHX5, LRRN1, MAOA, MMP16, MSX1, MSX2, MYL11, MYOZ2, NEGR1, NEUROD4, NFIA, NOAZFP, NOVA1, NTF3, OLIG2, OTX2, PAX6, PDGFD, PHEX, PIK3CG, PRSS2, PTH1R, QRFPR, RBM19, RHBG, RHCG, ROR2, RORB, RPL31, SEMA3C, SH3GL2, SHOX, SLC24A2, SLC4A1, SOX11, TAF1B, TCF7, TLR4, TRAF7, UBL3, VLDLR, YTHDF3, YWHAQ, ZIC1, ZNF706
